Paper: PMC7246633
Gene lists read by software from the paper's tables and supplementary files (Rummagene). Names were converted to human gene symbols, whatever the organism studied; row order is not kept.

Column: ijms-21-03346.nxml--Variant_1_ACMG
Caption: six were novel and could be considered as candidate ALS-associated variants (Figure 1 and **Table 1**)  Variants identified by next generation sequencing (NGS)ALS2OPTNSETXSOD1TBK1SPG11BSCL2HSPB3MFN2SQSTM1DCTN1DYNC1H1HSPB1PLEKHG5FIG4FUS
Genes (6): SQSTM1, SPG11, C9orf72, SOD1, DYNC1H1, BSCL2

Column: ijms-21-03346.nxml--Variant_2_ACMG
Genes (9): HSPB3, HSPB1, FIG4, OPTN, DYNC1H1, SPG11, BSCL2, DCTN1, SQSTM1
